Paper: PMC12819572
Gene lists read by software from the paper's tables and supplementary files (Rummagene). Names were converted to human gene symbols, whatever the organism studied; row order is not kept.

Column: 10142_2025_Article_1811.nxml-Table_1-Gene
Genes (55): TRIM10 TRIM11 TRIM13 TRIM14 TRIM15 TRIM16 TRIM17 TRIM2 TRIM21 TRIM22 TRIM23 TRIM24 TRIM25 TRIM26 TRIM27 TRIM28 TRIM29 TRIM3 TRIM31 TRIM32 TRIM33 TRIM34 TRIM35 TRIM36 TRIM37 TRIM38 TRIM39 TRIM4 TRIM40 TRIM41 TRIM42 TRIM44 TRIM45 TRIM46 TRIM47 TRIM49 TRIM5 TRIM50 TRIM51 TRIM52 TRIM56 TRIM59 TRIM6 TRIM62 TRIM64 TRIM65 TRIM67 TRIM68 TRIM7 TRIM71 TRIM72 TRIM75 TRIM77 TRIM8 TRIM9
